Source: Rummagene, which extracts columns of genes from supplementary tables. Genes are given as human symbols even where the study used another organism, and not in the table's order.

Genes (18): CD40LG, BRD4, E2F7, SYVN1, E2F6, CCND1, LIN28A, MYC, E2F1, CD28, HSF1, RB1, E2F4, TP53, RBL2, NUPR1, KDM5B, E2F8
Column: NIHMS772139-supplement-6.xls-Sheet1-Supplementary_Table_S6_Upstream_regulators_of_pathways_guided_by_H3K4_methylation_in_CD4_T_cells
Caption: (**Supplementary Table S6**)

Genes (71): PRKCZ, NFATC3, WAS, PIK3CG, HDAC6, PIK3AP1, NFATC4, PIK3CD, CSNK1G2, CD8A, PPP1R12A, ARHGEF11, PLCB3, LYN, NFATC1, EP300, SHB, PLCB1, RHOT2, CD81, HDAC9, CALM1, VAV1, HDAC10, VAV2, PLD6, HRAS, GNG11, AKT3, GNAS, RAPGEF3, CAMK4, PRKCG, PTPN7, PLD2, NFATC2, CR2, CD3E, MEF2B, RAP1A, ARHGEF7, ELK1, LAT, PPP3CA, CARD11, HLA-DRB5, CSNK1E, RAC1, MAP2K2, ABL1, RCAN3, RASGRP1, ITGB1, MEF2C, RPS6KA3, GRAP2, NFKB2, HLA-DOA, RALGDS, ARHGEF10, MAP2K1, MEF2D, ARHGEF17, LCK, GNAI1, CD40, MYL5, FOXO3, XPO1, PRKCD, GNAI2
Column: NIHMS772139-supplement-4.xls-Sheet1-Unnamed_1
Caption: (Table 2, **Supplementary Table S4**)

Genes (50): GNG3, ABL1, ATM, STAT5B, GNG11, RCAN3, GNAI2, HLA-DRB5, TUB, RRAS2, PRKCZ, NFAT5, ELK1, HLA-DRB1, GNG2, PIK3R6, FYN, MAPK10, MAPK11, FNBP1, NFATC1, JAK1, RCAN1, ADCY9, PLCB3, MEF2D, CSNK2A2, PAK3, SRC, RHOT2, ADCY3, PIK3R1, MAP2K2, HLA-DRA, PLCB1, PRKAR2B, GNB4, PRKAR1B, GNAO1, LCK, IL2RA, GNAS, RHOH, CXCR4, GNB1, GNG7, JAK3, IRAK1, RHOV, GNAZ
Column: NIHMS772139-supplement-4.xls-Sheet1-Unnamed_3
Caption: (Table 2, **Supplementary Table S4**)

Genes (150): PCLO, RHOXF2B, SEC16B, ORM1, SLC9A9, MICU1, IRF4, RTL9, THEMIS, AP2B1, DNAH5, NBPF10, NHS, ZBTB18, KIF21A, TXK, CD1C, GAGE1, MBOAT7, KIF2C, BDP1, GOLGA6L9, MAN1B1, EIF4E3, NRXN1, CD200R1, PYHIN1, USP54, DOCK10, NRXN3, NEK10, BLTP1, PLAG1, ANKRD44, CHD6, TLE4, ADGRL3, G3BP1, DMBT1, MX2, EYS, PRKCD, ARHGEF10, USP9Y, SLC1A5, GOLGA6L10, GPA33, RFFL, WRN, OR52N4, OCM, IFIT1, LAMA1, NCAPG2, FAM107B, TDG, H4C3, MLH1, ADGRG4, IDE, TNFRSF18, TSPY1, CXCR1, KRT2, ABCF2, ASB14, ERCC6, ANK3, CSAD, SMN1, DDX60L, RIPOR2, CLSTN3, IL2RA, FOSL2, ANKRD36, LYG1, ELOVL7, AOAH, TBC1D32, CACNA1E, SEMA3D, BCAS3, FRAS1, SLFN13, ITPRID1, BDH1, HEY2, RRP1B, ARHGEF28, DOCK9, NAALADL2, C18orf63, HMGCR, LIX1, TTC7A, APLF, PRUNE2, CDK5RAP2, SEMA7A, NBPF14, PLCB4, RUFY3, DAO, AGBL4, NBEA, NAV3, MAP1B, SAMD3, MTMR14, CECR2, CLIP4, RCAN3, CARMIL1, ACAD9, PDHA1, RNASEL, OTOGL, TACC2, C1QTNF1, CD96, NBPF9, GBP3, MCOLN3, CSMD2, MYLK, TCF4, NEK11, RPH3A, WARS1, CCDC125, RNF32, TPO, CROCC, ECT2L, NIPAL4, SOX6, COBL, PGA5, ZSCAN5B, MYH13, ABCD2, ISLR, GOLGA8B, CDH12, MEF2C, UBR4, GZMA, UMODL1, SYNJ1
Column: NIHMS772139-supplement-3.xls-Sheet1-Unnamed_1
Caption: **Supplementary Table S3**

Paper: PMC4956548
